Paper: PMC9195577
Source: Rummagene, which extracts columns of genes from supplementary tables. Genes are given as human symbols even where the study used another organism, and not in the table's order.

Column: DataSheet_1.docx-2-Gene_markers
Caption: As shown in Figures 3A–E and **Table S1**  Click here for additional data file
Genes (26): CCL2 CCL5 CCR7 CD163 CD19 CD2 CD22 CD3D CD3E CD68 CD79A CD79B CD8A CD8B CIITA FCGR3A FCGR3B GZMB IL10 IRF4 IRF5 KIR2DL1 KIR2DL3 KIR3DL1 MS4A4A VSIG4

Column: DataSheet_1.docx-2-Gene_markers_1
Caption: As shown in Figures 3A–E and **Table S1**  Click here for additional data file
Genes (25): BCL6 CCL20 CCR8 CD200 CD274 CD38 CTLA4 FOXP3 GATA3 HLA-DPA1 HLA-DPB1 HLA-DQB1 HLA-DRA ICOS IFNG IL13 IL17A IL1A IL1B IL21 PDCD1LG2 STAT1 STAT3 STAT4 STAT6
